Paper: PMC11240458
Gene lists read by software from the paper's tables and supplementary files (Rummagene). Names were converted to human gene symbols, whatever the organism studied; row order is not kept.

Column: animals-14-01839.nxml-Table_3-Located_Gene
Genes (13): APAF1 CEP83 CHRM2 CTCF CTNND2 DGCR2 EFNA5 FGF20 HOXA5 MGST3 RYR2 SS18L1 ZDHHC2
